Source: Rummagene, which extracts columns of genes from supplementary tables. Genes are given as human symbols even where the study used another organism, and not in the table's order.

Genes (1632): AAR2 ABCA13 ABCD3 ABI3BP ABLIM1 ABRACL ABRAXAS2 ABTB3 ACADM ACBD6 ACOT12 ACP3 ACSL1 ACSM1 ACSM6 ACSS3 ACVR1B ACVR1C ADA2 ADAM12 ADAM22 ADAMTS15 ADAMTS17 ADAMTS18 ADAMTS20 ADAMTS5 ADAMTSL1 ADARB2 ADCY2 ADCY5 ADD1 ADD2 ADGB ADGRA3 ADGRB3 ADGRD1 ADGRG6 ADGRL2 ADGRL3 ADH6 ADK ADRB1 AFDN AFF3 AFG2A AGBL1 AGBL4 AGMO AGO4 AGPS AGR2 AHCYL2 AIG1 AIM2 AKAP11 AKAP12 AKAP19 ALAS1 ALDH1A1 ALDH1A2 ALDH1L2 ALG14 ALK AMOTL1 AMPH AMY1C ANAPC1 ANK1 ANK3 ANKFN1 ANKRD17 ANKRD18B ANKRD26 ANKRD28 ANKRD31 ANKRD44 ANKRD7 ANKS1A ANKS1B ANKS6 ANO3 ANO5 ANO6 ANP32D ANXA1 ANXA11 ANXA13 ANXA2 ANXA5 AP3S1 AP4S1 APBB1IP APBB2 AR AREG ARFGEF2 ARHGAP10 ARHGAP12 ARHGAP18 ARHGAP20 ARHGAP21 ARHGAP35 ARHGAP6 ARHGEF3 ARHGEF37 ARID1B ARID4B ARK2C ARL14EPL ARL15 ARMC9 ARNT2 ARPC1A ARPC5 ASAP1 ASB3 ASCC1 ASTN1 ASTN2 ATF7IP2 ATL1 ATP10B ATP11B ATP1A1 ATP2A2 ATP5PO ATP8A2 ATP8B4 ATXN7L1 AUTS2 AVPR1A B3GAT2 B4GALT6 BACE2 BACH2 BANF2 BAZ1A BBX BCAS1 BCAS4 BIN2 BLNK BLOC1S2 BMAL1 BMP2 BMP2K BNIP5 BRAF BRINP1 BRINP2 BRMS1L BTD BTF3L4 C10orf120 C16orf89 C16orf96 C17orf113 C1GALT1 C1RL C1orf87 C4orf54 C6orf118 C9 CA10 CA13 CA5A CA8 CAB39 CABIN1 CACHD1 CACNA1C CACNA1D CACNA2D3 CACNA2D4 CACNG1 CACNG5 CADM1 CADPS CADPS2 CALN1 CAMK1G CAMK2D CAMTA1 CANX CAPZA2 CARD10 CARD18 CASC3 CASP14 CASP7 CASR CAST CATSPERT CAV2 CBFB CBLB CC2D2A CCBE1 CCDC149 CCDC158 CCDC18 CCDC181 CCDC185 CCDC196 CCDC3 CCDC30 CCDC83 CCDC85A CCDC91 CCM2 CCSER1 CCT6B CD46 CDC42 CDC42BPA CDCA7 CDH10 CDH12 CDH13 CDH18 CDH23 CDH8 CDIN1 CDK15 CDK19 CDKAL1 CDKN1B CDYL CELA2A CEMIP2 CENPP CEP128 CEP162 CEP78 CERT1 CFAP210 CFAP299 CFAP95 CFAP97D2 CFTR CHCT1 CHD6 CHEK2 CHN1 CHRDL1 CHRM3 CHRNA1 CHRNA9 CHRNB3 CHSY3 CHTOP CIMIP2B CIMIP6 CIT CKS2 CLASP1 CLDN17 CLEC16A CLEC3B CLK4 CLNS1A CLYBL CMC1 CMTM7 CNBD1 CNGA3 CNGB3 CNIH3 CNKSR2 CNNM1 CNOT7 CNTN3 CNTN6 CNTNAP2 COA1 COG2 COL14A1 COL19A1 COL24A1 COL25A1 COL4A1 COLEC12 COLQ COPB1 CORO2B COX10 COX7A2L CPAMD8 CPAP CPED1 CPNE4 CPNE5 CPO CPS1 CPXM2 CRACR2A CRB1 CREM CRPPA CRTC3 CRY2 CRYAB CRYGD CRYL1 CSHL1 CSMD1 CSMD3 CTBS CTHRC1 CTIF CTNNA2 CTNNA3 CTNND1 CTNND2 CUBN CUL1 CUL4A CUL5 CUX2 CXCR4 CYBRD1 CYP20A1 CYP39A1 CYP7B1 CYYR1 DAB1 DAO DCAF1 DCAF10 DCBLD2 DCC DCDC1 DCLRE1A DCP1A DDO DDX4 DDX50 DEFB126 DENND1A DENND2B DENND6A DEPTOR DERA DET1 DEUP1 DGKD DGKH DGKI DHX15 DIAPH3 DIP2C DIPK1A DIS3 DISC1 DLEU7 DLG2 DLST DMXL1 DNAAF11 DNAH8 DNAH9 DNAI4 DNAI7 DNAJA2 DNAJB1 DNAJC1 DNAJC15 DNAJC16 DNAJC6 DNER DNM3 DNMT3L DOCK10 DOCK2 DOCK5 DOCK9 DOK5 DOP1B DPH5 DPP10 DPP4 DPP9 DPPA4 DPY19L2 DPY19L3 DPYD DPYS DRC11 DRC7 DRD3 DSCAM DSE DSG3 DSTYK DUSP10 DYNC1H1 DYNC1LI1 DZANK1 EARS2 EBF1 ECPAS EDAR EDEM3 EDIL3 EED EEF1A1 EEF2K EEPD1 EFCAB12 EFCAB13 EFCAB5 EFHB EFHC1 EFHD1 EFNA5 EFR3B EGFR EHD4 EIF1AX EIF2B3 EIF3E EIF4A3 ELAPOR2 ELAVL1 ELAVL4 ELF3 ELMO1 EMC2 EMCN EMSY ENPP6 ENTHD1 ENTREP1 EPB41L4B EPDR1 EPHA10 EPHA3 EPHA5 EPHA6 EPM2A ERBB4 ERBIN ERCC6 EREG ERG ERP44 ESR1 ESR2 ETV1 EVI2A EVI5 EXOC2 EXOC4 EXOC6 EXOSC1 EYA1 EYA2 EYS EZH2 F13A1 FAIM FAM107B FAM117B FAM124B FAM149A FAM185A FAM186B FAM187B FAM216B FAM222A FAM227B FARP1 FARS2 FARSB FAS FBXL2 FBXL7 FBXO27 FBXO9 FBXW12 FBXW4 FBXW8 FCF1 FCHSD2 FDCSP FGF12 FGF7 FGL1 FHIP1A FHIT FHOD3 FIGN FILIP1 FILIP1L FLRT2 FMN2 FMNL3 FN1 FNBP1 FNBP1L FNDC3A FNTB FOXF2 FOXP2 FRAS1 FREM3 FRMD4B FRMD6 FRY FSCN1 FSHR FSIP2 FTO FUT8 FYN FZD6 GAB1 GABBR2 GABPB1 GABRB2 GABRR2 GADL1 GALNT10 GALNT2 GALNT8 GALNTL6 GALR1 GAN GAREM1 GATM GBA3 GBE1 GCNT1 GDPD1 GFM2 GHR GIGYF2 GIT2 GJA1 GLIS1 GLIS3 GMDS GMNC GNA13 GNAI1 GNAL GNAO1 GNAQ GNB1 GOLGA8B GOPC GPAM GPAT3 GPC5 GPC6 GPD1L GPNMB GPR12 GPR139 GPR37 GPR39 GPR87 GRAMD1B GRB10 GRB14 GRIA1 GRID1 GRID2 GRIK1 GRIK2 GRIN2A GRIN2B GRIN3A GRIP1 GRK3 GRK4 GRM5 GRM7 GRM8 GRPEL1 GRPR GRXCR2 GSK3B GTF3C3 GTF3C5 GTSE1 GULP1 HABP2 HACD1 HACD3 HADHB HAPLN1 HAT1 HDLBP HEATR5A HEPHL1 HERPUD2 HFM1 HGD HHAT HHIPL2 HHLA2 HIF1AN HIKESHI HLF HMCN1 HMGCLL1 HMGN3 HNF4G HNMT HNRNPC HNRNPCL1 HNRNPUL1 HOMER1 HOMEZ HOXA3 HOXD10 HPSE2 HS3ST1 HS3ST4 HS6ST2 HS6ST3 HSD17B4 HSPA12A HSPB3 HTR1A HTR4 HTT HUNK HYCC1 ICA1 ICE1 ICMT IDH1 IFI44 IFNGR1 IFT52 IFT81 IFT88 IGF2BP2 IGFBPL1 IGSF11 IKZF4 IL13RA2 IL16 IL17RA IL18 IL1RAP IL1RAPL2 IL22RA2 IL2RA IMMP2L IMMT INHBA INO80 INO80C INSC IPO5 IQCH IQSEC1 IRAK1BP1 IRF4 IRS1 IRX1 ITGA9 ITGBL1 ITPR2 ITSN2 IWS1 JAG1 JAK2 JAK3 JAKMIP2 JPH3 KALRN KANK4 KANSL2 KAZN KCMF1 KCNA3 KCNB1 KCNC1 KCNC2 KCND2 KCNE4 KCNH5 KCNIP1 KCNIP3 KCNIP4 KCNK2 KCNMA1 KCNN2 KCNS3 KCNT2 KCTD1 KCTD8 KDM2B KDM5B KDM5C KHDRBS3 KIAA0319 KIAA1217 KICS2 KIDINS220 KIF15 KIF2A KIF6 KIFC3 KIT KITLG KLF5 KLHDC1 KLHDC10 KLHL2 KMO KMT2C KPNA6 KRT7 KRT79 KRTAP21-3 KRTAP4-3 L3MBTL2 L3MBTL3 L3MBTL4 LAMA3 LARGE1 LARP4B LCOR LCORL LCP1 LDB2 LDLRAD3 LGMN LHFPL2 LHFPL3 LHFPL6 LHX2 LHX8 LIMCH1 LIMS1 LINGO2 LMNB1 LMNTD1 LMO7 LMTK2 LNPEP LONP2 LONRF2 LPAR6 LPCAT2 LPP LRBA LRIG3 LRMDA LRP1B LRP2 LRRC20 LRRC30 LRRFIP1 LRRTM4 LSAMP LUZP4 LXN LYN LYPD3 MACROD2 MACROH2A1 MAGI1 MAGI2 MAGI3 MALRD1 MAML2 MAML3 MAN1C1 MAP2K5 MAP3K3 MAP3K4 MAP3K7 MAP3K7CL MAP4 MAP4K3 MAP7 MAPK8 MAPKBP1 MARCHF4 MARK1 MAST4 MATN2 MBD5 MBL2 MCF2L2 MCMBP MCOLN2 MCTP1 MCU MCUB MDGA1 MDGA2 MECOM MED1 MED12L MED13 MED13L MED30 MED4 MEGF9 MET METTL15 METTL9 MFAP3 MGAT4A MGAT4C MGLL MGMT MIA3 MICAL1 MICAL2 MICAL3 MIGA1 MIPOL1 MKLN1 MLLT3 MLPH MME MMP3 MOB1A MOGAT1 MORC1 MOV10L1 MPHOSPH9 MROH2A MROH2B MRPL11 MRS2 MS4A4E MSH3 MSR1 MSX2 MT-ND4 MTA3 MTERF1 MTHFD2L MTLN MTO1 MTR MTTP MTUS2 MXD1 MXRA7 MYBPC1 MYCBP2 MYH7B MYO16 MYO18B MYO1A MYO1E MYO1F MYO1H MYO3B MYO5B MYO5C MYO6 MYOF MYOZ2 MYPN MYT1L NAA35 NACA2 NADK2 NAF1 NALCN NALF1 NAMPT NARF NAV3 NBAS NCAM1 NCAM2 NCAPG2 NCEH1 NCKAP5 NCOA2 NCOA3 NDEL1 NDRG3 NDUFA10 NDUFAF6 NDUFS4 NEBL NECTIN3 NEDD4 NEDD4L NEGR1 NEK6 NELL1 NEO1 NETO1 NF2 NFASC NFIA NFX1 NIPA1 NKAIN1 NKAIN2 NKAIN3 NLGN1 NLK NLRP13 NME8 NMNAT3 NMT1 NMUR2 NOP58 NOS1AP NOTCH2 NOTO NOX3 NOX5 NPAS3 NPHP4 NPL NPS NPTX2 NPY5R NR2C1 NR2E3 NR3C2 NR6A1 NRDE2 NREP NRG1 NRG3 NRP1 NRP2 NRSN1 NRXN3 NSL1 NT5C1B NT5DC1 NTM NTNG1 NUB1 NUBPL NUDCD1 NUDT6 NUDT9 NUF2 NUFIP1 NUGGC NUMB NUP205 NUP93 NUP98 NWD2 NXPE4 OAS3 OCA2 OCIAD2 OLR1 OMA1 OPCML OR10H2 OR10Z1 OR1I1 OR2K2 OR2V1 OR4C13 OR4E2 ORC5 OSBPL10 OSBPL1A OSBPL2 OSBPL8 OTOGL OTUD7B OTULINL P3H2 PABPC1L PACRG PAFAH1B1 PAIP2B PALLD PALM2AKAP2 PAM PARD3B PARG PARP12 PARS2 PATJ PBX1 PCBD2 PCCA PCDH15 PCDH19 PCDH7 PCDH9 PCGF5 PCNX1 PCSK1 PCSK5 PCSK6 PDE10A PDE1A PDE1C PDE4B PDE4D PDE6C PDE7B PDGFC PDGFRL PDIA5 PDS5A PDSS1 PDSS2 PDZD9 PDZRN3 PEAK1 PEBP4 PELI2 PEX5L PHACTR1 PHC2 PHC3 PHF20L1 PHF21A PHF24 PHF3 PHLDB2 PI15 PI16 PIAS1 PIAS2 PIBF1 PID1 PIEZO2 PIK3C2G PIP4K2A PIP4P2 PIWIL2 PKD1L1 PKD2L2 PLAC8 PLAT PLAU PLB1 PLCB1 PLCB4 PLCE1 PLCG2 PLCH1 PLCL1 PLCL2 PLCXD3 PLD5 PLEKHA5 PLEKHA7 PLEKHG7 PLEKHM3 PLGRKT PLIN3 PLK4 PLOD2 PLPP6 PLPPR4 PLSCR2 PLXNA1 PLXNA4 PLXNC1 PMEPA1 PNPLA7 PNPT1 POT1 POU6F2 PPEF2 PPFIA2 PPFIBP1 PPM1H PPP1CB PPP1R12B PPP1R14C PPP1R14D PPP1R3A PPP1R42 PPP2R2A PRAG1 PRDM10 PRDM16 PRDM2 PRELID2 PREX1 PREX2 PRICKLE2 PRKAR2A PRKCH PRKG1 PRKG2 PRKN PRMT6 PRPF40A PRRC2B PRRC2C PRSS12 PRTG PRXL2C PSD3 PSMA4 PSMB1 PSMB7 PTAR1 PTCD2 PTGER3 PTK2B PTP4A2 PTPN1 PTPN11 PTPRE PTPRM PTPRN2 PTPRR PTPRT PUDP PUM1 PUM2 PWWP3A PXDNL PXYLP1 PYGL PYROXD2 R3HDM2 RAB27B RAB28 RAB33B RAB35 RAB5A RAB6B RAB8B RABGAP1L RAD50 RAD51B RAD54L2 RAF1 RAI2 RALA RALGAPA1 RANBP17 RAPGEF2 RAPGEF4 RAPGEF5 RARB RASGRF1 RASSF8 RBBP8 RBFOX1 RBM17 RBM26 RBM28 RBM6 RBMS1 RBMS3 RBPJ RCAN1 RCAN2 REPS2 REV1 RFC1 RFLNA RFX4 RGMB RHEB RHOBTB1 RICTOR RIMBP2 RIMS2 RIPK2 RIPOR2 RIPOR3 RNASEH2B RND1 RNF13 RNF150 RNF17 RNF170 RNF175 RNF19B RNGTT RNLS ROBO1 ROBO2 ROR2 RORA ROS1 RP1 RPAP2 RPF2 RPH3A RPL11 RPS29 RPS6KA6 RPS6KL1 RRAS2 RREB1 RRM1 RRP15 RSPRY1 RTCB RTN1 RTN4 RUFY3 RUNX1 RUNX2 RXRG RYR3 SAMM50 SAMSN1 SAMTOR SARAF SASH1 SAV1 SAXO6 SBF2 SBSPON SCAF4 SCAPER SCD5 SCFD2 SCN11A SCN2A SCN8A SCUBE2 SDC2 SDC4 SDK1 SEC13 SEC24D SEL1L SEL1L2 SEM1 SEMA3A SEMA6D SEPHS1 SERINC3 SERPINB10 SERPING1 SESN1 SFI1 SGCD SGCG SGCZ SGF29 SGK1 SGK3 SGMS2 SH3GL2 SH3PXD2A SH3RF2 SH3YL1 SHC3 SHISA9 SHLD1 SHROOM3 SHTN1 SIDT1 SIK2 SIK3 SIL1 SIPA1L1 SIRT2 SKAP2 SKIL SLA SLAIN2 SLC10A2 SLC10A7 SLC12A1 SLC12A5 SLC13A3 SLC14A2 SLC15A1 SLC16A7 SLC17A2 SLC17A4 SLC1A3 SLC1A6 SLC20A2 SLC22A23 SLC24A2 SLC25A37 SLC25A48 SLC26A11 SLC26A8 SLC27A6 SLC2A12 SLC30A10 SLC30A8 SLC35F1 SLC35F2 SLC35F5 SLC38A11 SLC39A11 SLC39A9 SLC41A2 SLC41A3 SLC44A5 SLC4A4 SLC4A8 SLC6A11 SLC9B2 SLCO3A1 SMAD1 SMAD2 SMC1B SMIM17 SMIM20 SMIM23 SMIM31 SNRK SNTG1 SNTG2 SNX24 SNX29 SNX7 SNX9 SOAT1 SORCS3 SOX30 SOX5 SOX6 SPAG16 SPAG17 SPAG6 SPATA13 SPATA7 SPIDR SPOCK1 SPOCK3 SPOP SPTLC1 SRD5A1 SRI SSR3 SSX2IP ST13 ST18 ST3GAL4 ST3GAL5 ST6GALNAC3 STAB2 STAMBPL1 STEAP4 STK10 STK3 STK32B STK33 STK35 STK38L STMN2 STN1 STPG2 STS STT3A STX11 STX12 STX8 STXBP6 SUMF1 SUMO1 SUPT20H SV2B SVEP1 SYN2 SYN3 SYNDIG1 SYNE1 SYNE2 SYNJ1 SYPL1 SYT16 SYT9 TAB2 TAF1 TAF2 TAFA1 TANC2 TAOK1 TARS1 TAS2R16 TASOR TASP1 TBC1D1 TBC1D19 TBC1D5 TBC1D7 TBCA TBCE TBX18 TCERG1L TCF20 TCF4 TCP10L TEK TENM2 TENM4 TENT4B TENT5A TET1 TET2 TEX30 TFAP2D TG TGM4 TGM6 THBS2 THRB THSD4 THSD7A THSD7B TIA1 TIAL1 TIAM1 TIAM2 TIMM9 TIPIN TK2 TLL1 TLR10 TM4SF18 TM9SF3 TM9SF4 TMBIM6 TMC1 TMC2 TMCC3 TMED7 TMEFF2 TMEM132C TMEM132D TMEM135 TMEM154 TMEM156 TMEM178A TMEM178B TMEM209 TMEM215 TMEM216 TMEM232 TMEM242 TMEM26 TMEM260 TMEM45A TMEM64 TMPRSS7 TMTC1 TMX1 TNC TNFRSF11A TNFRSF19 TNFSF10 TNIK TNRC6A TNRC6B TOM1L2 TOR1AIP1 TOX2 TP63 TPH1 TPH2 TPK1 TPPP TRAF5 TRAPPC6B TRAPPC9 TRAT1 TRDN TREH TRHDE TRIB3 TRIM4 TRIM68 TRIO TRMT10A TRPC5 TRPC6 TRPM3 TRPM6 TRUB1 TSEN2 TSHZ2 TSPAN5 TSPAN9 TTC28 TTC39C TTC5 TTLL11 TTN TTR TUBB8 TUBD1 TULP4 TXK TXNDC9 TXNL1 TXNRD1 TYR TYW1B UBAC2 UBE2B UBE2D2 UBE2F UBE3B UBQLN1 UBR5 UBTD2 UBXN2A UEVLD UGCG UGT3A1 UGT8 UHMK1 UHRF2 UNC13C UNC5C UPP1 UQCC1 URB1 USP22 USP24 USP32 USP50 USP7 UST UTP4 UTRN UVRAG VAV3 VDAC1 VEZT VNN2 VPS13B VPS13D VPS54 VRK1 VTCN1 VWA3A VWCE WDFY2 WDFY3 WDPCP WDR19 WDR26 WDR27 WDR49 WDR59 WDR62 WDR7 WDR72 WDR86 WFDC8 WNT5A WNT7A WSCD2 WWP1 WWTR1 XKR4 XKR6 XPR1 XRN1 YJU2B YLPM1 YTHDC2 ZBTB2 ZBTB20 ZBTB34 ZBTB40 ZBTB49 ZBTB8A ZC3H13 ZC3H15 ZC3H18 ZCCHC4 ZDBF2 ZDHHC14 ZDHHC2 ZDHHC21 ZDHHC3 ZDHHC7 ZEB2 ZFAND3 ZFPM2 ZFR2 ZGRF1 ZIM2 ZKSCAN3 ZMAT3 ZMAT4 ZMPSTE24 ZMYM4 ZNF177 ZNF208 ZNF215 ZNF248 ZNF283 ZNF318 ZNF366 ZNF384 ZNF385D ZNF407 ZNF429 ZNF462 ZNF519 ZNF521 ZNF560 ZNF568 ZNF570 ZNF589 ZNF621 ZNF704 ZNF710 ZNF717 ZNF730 ZNF800 ZNF827 ZNF880 ZNF883 ZNF92 ZNF98 ZNG1E ZNRF2 ZRANB1 ZSCAN20 ZSWIM5 ZWINT ZZEF1
Column: 41598_2021_3983_MOESM3_ESM.xlsx-MF_Selected_Min3Reps_SpecificDi-Unnamed_33
Caption: Supplementary Table S2

Genes (1804): A2ML1 AAMDC AAR2 ABCA13 ABCD3 ABI3BP ABLIM1 ABLIM3 ABRACL ABRAXAS2 ABTB3 ACADM ACBD6 ACOT12 ACP3 ACSL1 ACSL3 ACSM3 ACSM6 ACSS3 ACTRT3 ACVR1C ACVR2A ADA2 ADAM12 ADAM22 ADAMTS15 ADAMTS17 ADAMTS18 ADAMTS20 ADAMTS5 ADAMTSL1 ADARB2 ADCY2 ADCY5 ADD1 ADD2 ADGB ADGRA3 ADGRB3 ADGRD1 ADGRG6 ADGRL2 ADGRL3 ADH6 ADK AFDN AFF3 AFG2A AGBL1 AGBL4 AGMO AGO4 AGPS AGR2 AHCYL2 AHR AIG1 AIM2 AKAP11 AKAP12 AKAP19 ALAS1 ALDH1A1 ALDH1A2 ALDH1L2 ALDH8A1 ALG14 ALK AMOTL1 AMPH AMY1C ANAPC1 ANK1 ANK3 ANKEF1 ANKFN1 ANKRD17 ANKRD18B ANKRD26 ANKRD31 ANKRD44 ANKRD7 ANKS1A ANKS1B ANKS6 ANO3 ANO5 ANO6 ANXA1 ANXA11 ANXA13 ANXA2 ANXA5 AP3S1 AP4S1 APBB1IP APBB2 APOB AQP12B AR ARAP2 AREG ARFGEF2 ARHGAP10 ARHGAP12 ARHGAP15 ARHGAP18 ARHGAP20 ARHGAP21 ARHGAP32 ARHGAP35 ARHGAP6 ARHGEF28 ARHGEF3 ARHGEF37 ARID1B ARID4B ARK2C ARL11 ARL14EPL ARL15 ARMC9 ARNT2 ARPC5 ASAP1 ASB3 ASCC1 ASIC2 ASPG ASTN1 ASTN2 ATF7-NPFF ATF7IP2 ATL1 ATP10B ATP11B ATP1A1 ATP2A2 ATP8A2 ATP8B1 ATP8B4 ATPSCKMT ATXN7L1 AUTS2 AVPR1A B3GAT2 B4GALT6 BACE2 BACH1 BACH2 BANF2 BATF3 BAZ1A BBX BCAS1 BCAS4 BIN2 BLMH BLNK BLOC1S2 BMAL1 BMP2 BMP2K BNIP5 BORA BRAF BRINP1 BRINP2 BRIP1 BRMS1L BTD BTF3L4 BTNL9 C10orf120 C16orf89 C16orf96 C1GALT1 C1RL C1orf87 C4orf54 C5orf46 C6orf118 C7orf25 C9 CA10 CA13 CA5A CA8 CAB39 CABIN1 CACHD1 CACNA1C CACNA1D CACNA2D3 CACNA2D4 CACNG1 CACNG5 CADM1 CADPS CADPS2 CALD1 CALN1 CAMK1G CAMK2D CAMTA1 CANX CAPZA2 CARD10 CARD18 CASC3 CASP14 CASP7 CASR CAST CATSPERT CAV2 CAVIN4 CBFB CBLB CC2D2A CCBE1 CCDC149 CCDC158 CCDC18 CCDC181 CCDC196 CCDC3 CCDC30 CCDC83 CCDC85A CCDC91 CCM2 CCR2 CCSER1 CCT4 CCT6B CD276 CD46 CDC123 CDC42 CDC42BPA CDCA7 CDH10 CDH12 CDH13 CDH18 CDH19 CDH23 CDH8 CDIN1 CDK15 CDK19 CDKAL1 CDKN1B CDYL CECR2 CELA2A CELF2 CEMIP2 CENPP CEP128 CEP162 CEP78 CEP85L CERT1 CFAP210 CFAP299 CFAP61 CFAP95 CFAP97D2 CFTR CHD6 CHEK2 CHN1 CHRDL1 CHRM3 CHRNA1 CHRNA5 CHRNA9 CHRNB3 CHSY3 CHTOP CIDEA CIMIP2B CIMIP6 CIT CKS2 CLASP1 CLEC16A CLK4 CLN5 CLNS1A CLYBL CMC1 CMTM7 CNBD1 CNGA3 CNIH3 CNKSR2 CNNM1 CNOT7 CNTN3 CNTN6 CNTNAP2 CNTNAP5 COA1 COG2 COG6 COL14A1 COL19A1 COL21A1 COL24A1 COL25A1 COL4A1 COLEC12 COLQ COPB1 CORO2B COX10 COX7A2L CPAMD8 CPAP CPED1 CPNE3 CPNE4 CPNE5 CPO CPS1 CPXM2 CRACR2A CRB1 CREM CRPPA CRTC3 CRY2 CRYAB CRYGD CRYL1 CSHL1 CSMD1 CSMD3 CT47A1 CTHRC1 CTIF CTNNA2 CTNNA3 CTNND2 CTPS2 CUBN CUL1 CUL4A CUL5 CUX2 CXADR CXCR4 CYBRD1 CYLD CYP20A1 CYP39A1 CYP4F12 CYP7B1 CYYR1 DAB1 DAB2IP DACH1 DACH2 DAO DAPK2 DCAF1 DCBLD2 DCC DCDC1 DCLRE1A DCP1A DDAH1 DDO DDX4 DDX50 DEFB126 DENND1A DENND2B DENND6A DEPTOR DERA DEUP1 DGKB DGKD DGKH DGKI DHX15 DIAPH3 DIP2C DIPK1A DIPK2A DIRAS2 DLEU7 DLG2 DLST DMRT2 DMXL1 DNAAF11 DNAH5 DNAH8 DNAH9 DNAI4 DNAI7 DNAJA2 DNAJB1 DNAJC1 DNAJC15 DNAJC16 DNAJC6 DNER DNM3 DNMT3L DOCK10 DOCK2 DOCK5 DOCK9 DOK5 DOP1B DPH5 DPP10 DPP4 DPP9 DPPA4 DPY19L2 DPY19L3 DPYD DPYS DRC11 DRC7 DRD3 DSCAM DSE DSEL DSG3 DSTYK DUSP10 DYNC1H1 DYNC1I2 DYNC1LI1 DZANK1 EARS2 EBF1 ECPAS EDAR EDEM3 EDIL3 EDNRB EED EEF1A1 EEF2K EEPD1 EFCAB12 EFCAB13 EFCAB5 EFHB EFHC1 EFHD1 EFNA5 EFR3A EFR3B EGFR EHD4 EIF1AX EIF2B3 EIF3E EIF4A3 EIF5 ELAPOR2 ELAVL1 ELAVL4 ELF2 ELF3 ELMO1 EMB EMC2 EMCN EMSY ENPP6 ENTHD1 ENTPD1 ENTREP1 EPB41L4A EPB41L4B EPHA10 EPHA3 EPHA5 EPHA6 EPM2A ERBB4 ERBIN ERCC6 EREG ERG ERP44 ESR1 ESR2 ETV1 EVA1A EVI5 EXOC2 EXOC4 EXOC6 EXOSC1 EXOSC7 EYA1 EYA2 EYS EZH2 F13A1 FAIM FAM107B FAM117B FAM124B FAM133A FAM149A FAM185A FAM186B FAM187B FAM216B FAM222A FAM227B FARP1 FARS2 FARSB FAS FBXL2 FBXL4 FBXL7 FBXO27 FBXO9 FBXW12 FBXW4 FBXW7 FBXW8 FCF1 FCHSD2 FDCSP FER1L6 FGF12 FGF2 FGF7 FGL1 FHIP1A FHIT FHOD3 FIGN FILIP1 FILIP1L FLRT2 FMN2 FMNL3 FN1 FNBP1 FNBP1L FNDC3A FNTB FOXF2 FOXI2 FOXK2 FOXN3 FOXP2 FRAS1 FREM3 FRMD3 FRMD4B FRMD6 FRY FSCN1 FSHR FSIP2 FTO FUT8 FYN FZD6 GAB1 GABBR2 GABPB1 GABRB2 GABRR2 GADL1 GALNT10 GALNT2 GALNT8 GALNTL6 GALR1 GAN GAREM1 GATM GBA3 GBE1 GBP5 GCLC GCNT1 GDPD1 GFM2 GHR GHSR GIGYF2 GJA1 GLIS1 GLIS3 GMDS GMNC GNA13 GNAI1 GNAL GNAO1 GNAQ GNB1 GOLGA8B GOPC GPAM GPAT3 GPC5 GPC6 GPD1L GPNMB GPR12 GPR139 GPR141 GPR37 GPR39 GRAMD1B GRB10 GRB14 GRIA1 GRID1 GRID2 GRIK1 GRIK2 GRIN2A GRIN2B GRIN3A GRIP1 GRK3 GRK4 GRM3 GRM5 GRM7 GRM8 GRPEL1 GRPR GRXCR2 GSK3B GSTA4 GTF3C3 GTF3C5 GTSE1 GULP1 GUSB HABP2 HACD1 HACD3 HADHB HAPLN1 HDLBP HEATR5A HEPHL1 HERPUD2 HFM1 HGD HHAT HHIPL2 HHLA2 HIF1AN HIKESHI HLF HMCN1 HMGCLL1 HMGN3 HNF4G HNMT HNRNPC HNRNPCL1 HNRNPUL1 HOMER1 HOMEZ HOPX HOXD10 HPSE2 HS3ST1 HS3ST4 HS6ST2 HS6ST3 HSD17B4 HSDL2 HSPA12A HTR1E HTR4 HTT HUNK HYCC1 ICA1 ICE1 ICMT ID2 IDH1 IFI44 IFNGR1 IFT52 IFT81 IFT88 IGF1 IGF2BP2 IGFBPL1 IGSF11 IKZF4 IL13RA2 IL16 IL18 IL1RAP IL1RAPL2 IL22RA2 IL2RA IMMP2L IMMT IMPG2 INHBA INO80 INSC IPMK IPO11 IPO5 IQCH IQSEC1 IRAK1BP1 IRF4 IRS1 IRX1 ITGA9 ITGB1 ITGBL1 ITPR1 ITPR2 ITSN2 IWS1 JAG1 JAK2 JAK3 JAKMIP2 JDP2 JPH3 KALRN KANK4 KANSL2 KAZN KCNA2 KCNB1 KCNC2 KCND2 KCNE4 KCNH5 KCNIP1 KCNIP3 KCNIP4 KCNK2 KCNMA1 KCNMB4 KCNN2 KCNS3 KCNT2 KCTD1 KCTD6 KCTD8 KDM2B KDM5B KDM5C KDM6A KHDRBS3 KIAA0319 KIAA1217 KICS2 KIF15 KIF2A KIF6 KIFC3 KIT KITLG KLF5 KLHDC1 KLHDC10 KLHL13 KLHL2 KMO KMT2C KPNA6 KRT7 KRT79 L3MBTL2 L3MBTL3 L3MBTL4 LAMA1 LAMA3 LARGE1 LARP4B LATS2 LCOR LCORL LCP1 LDB2 LDLRAD3 LGMN LHFPL2 LHFPL3 LHFPL6 LHX2 LHX8 LIMCH1 LIMS1 LINGO2 LMNB1 LMNTD1 LMO7 LMTK2 LNPEP LONP2 LONRF2 LPCAT2 LPP LRBA LRIG3 LRMDA LRP1B LRP2 LRRC20 LRRFIP1 LRRTM4 LSAMP LTN1 LUZP2 LXN LYLDT1 LYN LYPD3 LYPD6B LYPD8 MACROD2 MACROH2A1 MAGEB16 MAGI1 MAGI2 MAGI3 MALRD1 MAML2 MAML3 MAN1A2 MAN1C1 MAP2K5 MAP3K10 MAP3K3 MAP3K4 MAP3K7 MAP3K7CL MAP4 MAP4K3 MAP7 MAPK8 MAPKBP1 MAPRE3 MARCHF4 MARK1 MAST4 MATN2 MBD5 MBL2 MC2R MCF2L2 MCMBP MCOLN2 MCTP1 MCTP2 MCU MCUB MDGA1 MDGA2 MECOM MED1 MED12L MED13 MED13L MED15 MED30 MED4 MEGF9 MET METTL15 MFAP3 MGAT4A MGAT4C MGLL MGMT MIA3 MICAL1 MICAL2 MICAL3 MIGA1 MIPOL1 MKLN1 MLLT3 MLPH MME MMP17 MMP3 MOB1A MOGAT1 MON1B MORC1 MOV10L1 MPHOSPH9 MROH2A MROH2B MRPL11 MRS2 MS4A4E MSH3 MSR1 MSRA MSX2 MTA3 MTDH MTERF1 MTHFD2L MTLN MTO1 MTR MTTP MTUS2 MUC19 MXD1 MXRA5 MXRA7 MYBPC1 MYCBP2 MYH7B MYO16 MYO18B MYO1A MYO1E MYO1F MYO1H MYO3B MYO5B MYO5C MYO6 MYOD1 MYOF MYOZ2 MYPN MYT1L NAA35 NAALADL2 NADK2 NAF1 NALCN NALF1 NAMPT NAV3 NBAS NCAM1 NCAM2 NCAPG2 NCEH1 NCKAP5 NCOA2 NCOA3 NDEL1 NDFIP1 NDRG3 NDUFA10 NDUFAF6 NDUFS4 NEBL NECAB1 NECTIN3 NEDD4 NEDD4L NEGR1 NEK6 NELL1 NEO1 NETO1 NF1 NF2 NFASC NFE2L2 NFIA NFX1 NIPA1 NIPSNAP3A NKAIN1 NKAIN2 NKAIN3 NLGN1 NLK NLRP13 NME8 NMNAT3 NMT1 NMUR2 NOL4 NOP58 NOS1AP NOTCH2 NOTO NOX3 NOX5 NPAS3 NPHP4 NPL NPS NPTX2 NPY1R NPY5R NR2C1 NR2E3 NR3C2 NR6A1 NRDE2 NREP NRG1 NRG3 NRP1 NRP2 NRSN1 NRXN3 NT5C1B-RDH14 NT5DC1 NTM NTNG1 NUB1 NUBPL NUDCD1 NUDT6 NUDT9 NUFIP1 NUGGC NUMB NUP205 NUP93 NUP98 NWD2 NXPE4 OAS3 OCA2 OCIAD2 OLR1 OMA1 OPCML OR10Z1 OR1I1 OR2K2 OR2V1 OR4E2 OR4K13 OR5B3 ORC5 OSBPL10 OSBPL1A OSBPL2 OSBPL8 OSTF1 OSTM1 OSTN OTOA OTOGL OTUD7B OTULINL P3H2 PABPC1L PACRG PAFAH1B1 PAIP2B PALLD PALM2AKAP2 PAM PARD3B PARG PARP12 PARS2 PATJ PAX3 PBX1 PCBD2 PCCA PCDH15 PCDH17 PCDH18 PCDH19 PCDH7 PCDH9 PCGF5 PCLO PCNX1 PCSK1 PCSK5 PCSK6 PDE10A PDE1A PDE1C PDE4B PDE4D PDE6C PDE7B PDGFC PDGFD PDGFRL PDIA5 PDS5A PDSS1 PDSS2 PDZD9 PDZRN3 PEBP4 PELI2 PEX5L PHACTR1 PHC2 PHC3 PHF20L1 PHF21A PHF24 PHF3 PHLDB2 PI15 PI16 PIAS1 PIAS2 PIBF1 PID1 PIEZO2 PIK3C2G PIM1 PIP4K2A PIP4P2 PIWIL2 PKD1L1 PKD2L2 PLAC8 PLAG1 PLAT PLAU PLB1 PLCB1 PLCB4 PLCE1 PLCG2 PLCH1 PLCL1 PLCL2 PLCXD3 PLD5 PLEKHA5 PLEKHA7 PLEKHG7 PLEKHM3 PLGRKT PLIN3 PLK4 PLOD2 PLPPR1 PLPPR4 PLSCR2 PLSCR5 PLXNA1 PLXNA4 PLXNC1 PMEPA1 PNPLA4 PNPLA7 PNPT1 POT1 POTEA POU6F2 PPEF2 PPFIA2 PPFIBP1 PPM1H PPP1CB PPP1R12B PPP1R14C PPP1R14D PPP1R3A PPP1R42 PPP2R2A PRAG1 PRDM10 PRDM14 PRDM16 PRDM2 PRELID2 PREX1 PREX2 PRICKLE2 PRKAR2A PRKCH PRKG1 PRKG2 PRKN PRKX PRMT6 PROS1 PRPF40A PRRC2B PRRC2C PRSS12 PRTG PRUNE2 PRXL2C PSD3 PSMB1 PSMB7 PTAR1 PTCD2 PTGER3 PTK2B PTP4A2 PTPN1 PTPN11 PTPRE PTPRK PTPRM PTPRN2 PTPRR PTPRT PUDP PUM1 PUM2 PWWP3A PXDNL PXYLP1 PYGL PYROXD2 RAB27B RAB28 RAB33B RAB35 RAB5A RAB6B RAB8B RABGAP1L RAD50 RAD51B RAD54L2 RAF1 RAI2 RALA RALGAPA1 RALGPS1 RANBP17 RAP2A RAPGEF2 RAPGEF4 RAPGEF5 RARB RASGRF1 RASSF3 RASSF8 RB1 RBBP8 RBFOX1 RBM17 RBM26 RBM28 RBM6 RBMS1 RBPJ RCAN1 RCAN2 REEP1 REPS2 REV1 RFC1 RFLNA RFX4 RGMB RGS5 RHEB RHOBTB1 RHPN2 RICTOR RIMBP2 RIMS2 RIMS4 RIPK2 RIPOR2 RIPOR3 RNASEH2B RND1 RNF13 RNF150 RNF17 RNF170 RNF175 RNF19B RNF213 RNGTT RNLS ROBO1 ROBO2 ROR2 RORA ROS1 RP1 RPAP2 RPF2 RPH3A RPL11 RPL7 RPS29 RPS6KA6 RPS6KL1 RRAS2 RREB1 RRM1 RRP15 RSPRY1 RTCB RTN1 RTN4 RUFY3 RUNX1 RUNX1T1 RUNX2 RXRG RYR3 SAMD12 SAMM50 SAMSN1 SAMTOR SARAF SASH1 SATB2 SAV1 SAXO6 SBF2 SBSPON SCAF4 SCAPER SCD5 SCFD2 SCN11A SCN2A SCN8A SCUBE2 SDC2 SDC4 SDK1 SEC13 SEC23IP SEC24D SEL1L SEL1L2 SEM1 SEMA3A SEMA6D SEPHS1 SERINC3 SERPINB10 SERPING1 SERPINI1 SESN1 SFI1 SGCD SGCG SGCZ SGF29 SGK1 SGK3 SGMS2 SH3BGRL2 SH3GL2 SH3PXD2A SH3RF2 SH3YL1 SHC3 SHC4 SHISA9 SHLD1 SHROOM3 SHTN1 SIDT1 SIGLECL1 SIK2 SIK3 SIL1 SIPA1L1 SIRT2 SKAP2 SKIC8 SKIL SLAIN2 SLC10A2 SLC10A7 SLC12A1 SLC12A5 SLC13A1 SLC13A3 SLC14A2 SLC15A1 SLC16A7 SLC17A2 SLC17A4 SLC1A3 SLC1A6 SLC20A2 SLC22A23 SLC24A2 SLC25A12 SLC25A37 SLC25A48 SLC26A8 SLC27A6 SLC2A12 SLC30A10 SLC30A8 SLC35A3 SLC35F1 SLC35F2 SLC35F5 SLC36A4 SLC38A11 SLC39A11 SLC39A9 SLC41A2 SLC41A3 SLC44A5 SLC45A1 SLC4A4 SLC4A8 SLC6A11 SLC8A1 SLC9B2 SLC9C2 SLCO3A1 SMAD1 SMAD2 SMC1B SMCHD1 SMIM17 SMIM20 SMIM23 SMIM31 SNRK SNTG1 SNTG2 SNX24 SNX29 SNX7 SOAT1 SORCS3 SOX30 SOX5 SOX6 SP2 SPAG16 SPAG17 SPAG6 SPATA1 SPATA13 SPATA6L SPATA7 SPIDR SPOCK1 SPOCK3 SPOP SPRY2 SPTLC1 SRD5A1 SRGAP3 SRI SS18 SSPN SSR3 SSX2IP ST13 ST18 ST20-MTHFS ST3GAL4 ST3GAL5 ST6GALNAC3 ST7 ST8SIA4 STAB2 STAMBPL1 STARD13 STEAP4 STK10 STK3 STK32B STK33 STK35 STK38L STMN2 STN1 STPG2 STPG4 STS STT3A STX11 STX12 STX8 STXBP6 SUMF1 SUMO1 SUPT20H SUSD4 SV2B SVEP1 SYN2 SYN3 SYNDIG1 SYNE1 SYNE2 SYNJ1 SYNJ2 SYPL1 SYT16 SYT9 TAB2 TAF1 TAF1D TAF2 TAFA1 TAGAP TAMALIN TANC2 TANGO6 TAOK1 TARS1 TASOR TASP1 TBC1D1 TBC1D19 TBC1D22A TBC1D5 TBC1D7 TBC1D9 TBCA TBCE TBX18 TCERG1L TCF20 TCF4 TCHP TCP10L TEK TENM2 TENM4 TENT4B TENT5A TET1 TET2 TEX30 TFAP2B TFAP2D TG TGM4 TGM6 THBS2 THRB THSD4 THSD7A THSD7B TIA1 TIAL1 TIAM1 TIAM2 TIMM9 TIPIN TK2 TLL1 TLL2 TLR10 TM4SF18 TM9SF4 TMBIM6 TMC1 TMC2 TMCC3 TMED7 TMEFF2 TMEM132C TMEM132D TMEM135 TMEM14B TMEM154 TMEM156 TMEM178A TMEM178B TMEM209 TMEM215 TMEM216 TMEM232 TMEM242 TMEM26 TMEM260 TMEM45A TMEM64 TMEM71 TMPRSS7 TMTC1 TMX1 TNC TNFRSF11A TNFRSF19 TNFSF10 TNIK TNRC6A TNRC6B TOB2 TOM1L2 TOPAZ1 TOR1AIP1 TOX2 TP63 TPH1 TPH2 TPK1 TPP2 TPPP TPST1 TRAF5 TRAPPC6B TRAPPC9 TRAT1 TRDN TREH TRHDE TRIB3 TRIM2 TRIM36 TRIM4 TRIM68 TRIO TRMT10A TRPC5 TRPC6 TRPM3 TRPM6 TRUB1 TSEN2 TSHZ2 TSPAN3 TSPAN5 TSPAN9 TTC28 TTC39C TTC5 TTC6 TTLL11 TTN TTR TUB TUBB8 TUBD1 TUFT1 TULP4 TUT4 TXK TXNDC9 TXNL1 TXNRD1 TYR TYW1B UBAC2 UBE2B UBE2D2 UBE2F UBE3B UBQLN1 UBR5 UBTD2 UBXN2A UEVLD UFM1 UGCG UGT3A1 UGT8 UHMK1 UHRF2 UNC13C UNC5C UPP1 UQCC1 URB1 USP22 USP24 USP32 USP50 USP7 UST UTP4 UTRN UVRAG VAMP7 VAV3 VDAC1 VEZT VGLL3 VNN2 VPS13B VPS13D VPS54 VRK1 VTCN1 VWA3A VWCE WDFY2 WDFY3 WDPCP WDR12 WDR19 WDR26 WDR27 WDR49 WDR59 WDR62 WDR7 WDR72 WDR86 WFDC8 WNT5A WNT7A WSCD2 WWP1 WWTR1 XKR4 XKR6 XPNPEP1 XPR1 XRN1 YJU2B YLPM1 YTHDC2 ZBTB2 ZBTB20 ZBTB40 ZBTB49 ZBTB8A ZC3H13 ZC3H15 ZC3H18 ZCCHC4 ZCWPW2 ZDBF2 ZDHHC14 ZDHHC2 ZDHHC21 ZDHHC3 ZDHHC7 ZEB2 ZFAND3 ZFPM2 ZFR2 ZFYVE16 ZGRF1 ZIM2 ZKSCAN3 ZMAT3 ZMAT4 ZMPSTE24 ZMYM4 ZNF208 ZNF215 ZNF248 ZNF283 ZNF318 ZNF366 ZNF384 ZNF385C ZNF385D ZNF407 ZNF429 ZNF462 ZNF496 ZNF519 ZNF521 ZNF559-ZNF177 ZNF560 ZNF568 ZNF570 ZNF589 ZNF621 ZNF704 ZNF710 ZNF717 ZNF730 ZNF800 ZNF827 ZNF880 ZNF883 ZNF92 ZNF98 ZNG1E ZNRF2 ZRANB1 ZSCAN20 ZSWIM5 ZWINT ZZEF1
Column: 41598_2021_3983_MOESM3_ESM.xlsx-MF_Selected_Min3Reps_SpecificDi-Unnamed_43
Caption: Supplementary Table S2

Paper: PMC8741825 (part 1 of 3)
